Source: Rummagene, which extracts columns of genes from supplementary tables. Genes are given as human symbols even where the study used another organism, and not in the table's order.

Genes (14): ACTB, COL5A2, GJA1, HDAC6, LOXL2, MMP14, P2RX7, ROCK1, SIRT1, SPHK2, TGFBR1, TRPM7, UCP2, VEGFB
Column: KEPI_19_2348840.nxml-Table_2-Gene

Paper: PMC11086004
